Paper: PMC12214543 (part 3 of 5)
Source: Rummagene, which extracts columns of genes from supplementary tables. Genes are given as human symbols even where the study used another organism, and not in the table's order.

Column: 41598_2025_7074_MOESM1_ESM.xlsx-S3-Gene-TFs_Co-factors
Genes (1026): AATF, ABL1, ABT1, ACTB, ACTL6A, ACTN1, ACTN2, ACTN4, ACTR5, ACTR6, ACTR8, ADNP, ADNP2, AFF4, AGO1, AGO2, AHCTF1, AHR, AIP, ALX4, ALYREF, ANP32A, ANP32B, ANP32E, ANXA4, APEX1, ARGLU1, ARHGEF5, ARID1A, ARID1B, ARID2, ARID4A, ARID4B, ARID5B, ARNT, ARRB1, ARRB2, ASCC1, ASCC3, ASF1A, ASH1L, ASH2L, ATAD2, ATF1, ATF2, ATF3, ATF4, ATF5, ATF6, ATF6B, ATF7, ATF7IP, ATRX, AURKAIP1, AURKB, BACH1, BACH2, BANP, BASP1, BAZ1A, BAZ1B, BAZ2A, BAZ2B, BBX, BCLAF1, BCOR, BEND3, BHLHE40, BLM, BMI1, BPTF, BRCA1, BRD1, BRD2, BRD3, BRD4, BRD7, BRD8, BRIP1, BRMS1, BRMS1L, BTAF1, BTF3, BUD31, C1D, C1QBP, CALCOCO1, CALR, CAMK2D, CARHSP1, CASK, CASP8AP2, CASZ1, CAVIN1, CBFB, CBX2, CBX3, CBX4, CBX5, CBX8, CC2D1A, CCAR1, CCAR2, CCDC59, CCNA2, CCNC, CCNH, CCNK, CCNT1, CDC5L, CDC73, CDK1, CDK12, CDK13, CDK2, CDK5, CDK5RAP3, CDK7, CDK8, CDK9, CDX2, CDYL, CEBPB, CEBPD, CEBPG, CEBPZ, CENPB, CENPF, CENPU, CEP290, CGGBP1, CHAF1B, CHCHD2, CHCHD3, CHD1, CHD1L, CHD3, CHD4, CHD6, CHD7, CHD8, CHD9, CHEK1, CHTOP, CIC, CIZ1, CLOCK, CLU, CNBP, CNOT1, CNOT2, CNOT9, COPS2, COPS5, CREB1, CREB3L2, CREB5, CREM, CRK, CRTC2, CSDE1, CSNK2A2, CTBP1, CTBP2, CTCF, CTNNB1, CTNNBIP1, CTNND1, CTR9, CUX1, CXXC1, CXXC5, DAPK3, DAXX, DCAF1, DDX1, DDX17, DDX20, DDX39B, DDX5, DDX54, DEAF1, DEK, DHX33, DHX36, DHX9, DLX1, DLX3, DMAP1, DNAJA3, DNAJB1, DNAJC2, DNMT1, DNTTIP2, DOT1L, DPF2, DPY30, DR1, DRAP1, E2F3, E2F6, E4F1, EDF1, EED, EGFR, EGLN1, EGR1, EHMT1, EHMT2, ELANE, ELF1, ELF2, ELF4, ELK1, ELK3, ELK4, ELL, ELOB, ELOC, ELOF1, ELP1, ELP3, EMSY, ENO1, ENY2, EP300, EP400, EPC1, EPC2, ERBIN, ERCC2, ERCC3, ESF1, ESRRA, ETV3, ETV6, EWSR1, EYA1, EYA3, EYA4, EZH1, EZH2, EZR, FGF2, FHL2, FHOD1, FIZ1, FLII, FLNA, FOS, FOSB, FOSL1, FOSL2, FOXA1, FOXC1, FOXC2, FOXF2, FOXK1, FOXK2, FOXL2, FOXO3, FOXP1, FOXP4, FUS, GABPA, GABPB1, GABPB2, GATA2, GATA6, GATAD1, GATAD2A, GATAD2B, GLI3, GLIS2, GMEB1, GMEB2, GNL3, GON4L, GPS2, GRHL1, GRHPR, GSK3B, GTF2A1, GTF2A2, GTF2B, GTF2E1, GTF2F1, GTF2H1, GTF2H2, GTF2H3, GTF2H4, GTF2I, GTF2IRD1, GZF1, H1-2, H1-3, H1-4, H1-5, HAT1, HCFC1, HCFC2, HCLS1, HDAC1, HDAC2, HDAC3, HDGF, HEATR1, HELLS, HELZ2, HIC2, HINT1, HIRA, HIVEP1, HLTF, HMG20A, HMG20B, HMGA1, HMGA2, HMGB1, HMGB2, HMGB3, HMGXB3, HMGXB4, HMOX1, HNRNPC, HNRNPD, HNRNPK, HNRNPU, HOMEZ, HOXA11, HOXA5, HOXB13, HOXC10, HOXC13, HOXC5, HOXC9, HSPA8, HTATIP2, HTATSF1, ICE1, ICE2, IKBKG, IKZF5, ILF2, ILK, ING1, ING3, INO80, INO80B, INO80C, INO80D, INO80E, IRF1, IRF2, IRF2BPL, IRF3, IRF6, ISL2, ITCH, JARID2, JDP2, JMJD1C, JUN, JUNB, JUND, JUP, KAT2A, KAT2B, KAT5, KAT6B, KAT8, KCTD1, KDM1A, KDM1B, KDM2A, KDM2B, KDM3A, KDM4B, KDM4D, KDM5A, KDM5C, KDM6A, KHSRP, KLF10, KLF12, KLF13, KLF16, KLF3, KLF4, KLF5, KMT2A, KMT2B, KMT2C, KMT2D, KMT5A, KMT5B, L3MBTL2, LANCL2, LCOR, LDB1, LEO1, LIN54, LIN9, LRIF1, LRPPRC, LRRFIP1, LRRFIP2, LTF, LYAR, MAD2L2, MAFF, MAFG, MAFK, MAGED1, MALT1, MAX, MAZ, MBD1, MBD2, MBD3, MBD4, MBTD1, MCRS1, MEAF6, MECP2, MED1, MED10, MED11, MED12, MED13, MED13L, MED14, MED15, MED16, MED17, MED18, MED19, MED20, MED22, MED23, MED24, MED25, MED26, MED27, MED28, MED29, MED30, MED31, MED4, MED6, MED7, MED8, MED9, MEF2A, MEF2C, MEF2D, MEIS1, MEN1, MGA, MIDEAS, MIER1, MIS18BP1, MITF, MLLT1, MLLT10, MLLT6, MLX, MLXIP, MMS19, MNAT1, MNDA, MNT, MORF4L1, MORF4L2, MPHOSPH8, MRGBP, MRTFA, MRTFB, MSL3, MTA1, MTA2, MTA3, MTDH, MTF2, MTPN, MUC1, MXD4, MXI1, MYBBP1A, MYBL1, MYBL2, MYC, MYCBP, MYCBP2, MYNN, MYO6, MYOD1, MZF1, NAA15, NAB2, NCK1, NCOA6, NCOR1, NCOR2, NDUFA13, NELFA, NELFB, NELFCD, NELFE, NFAT5, NFATC3, NFE2L1, NFE2L2, NFIA, NFIB, NFIC, NFIL3, NFIX, NFKB1, NFKB2, NFRKB, NFXL1, NFYA, NFYB, NFYC, NIBAN2, NIF3L1, NIPBL, NKRF, NKX2-5, NME2, NOC2L, NOL11, NONO, NPAS2, NPAT, NPM1, NPM3, NR0B2, NR1H3, NR2C1, NR2C2, NR2F1, NR2F2, NR2F6, NR3C1, NR4A1, NR4A2, NR4A3, NRF1, NSD1, NSD2, NSD3, NUCLEOLIN, NUDT5, NUP62, NUP98, OGT, ORC2, OTX1, PA2G4, PAF1, PAK6, PARK7, PARP12, PATZ1, PAWR, PAXBP1, PAXIP1, PBRM1, PBX1, PBX2, PBX3, PBXIP1, PCBD1, PCGF1, PCGF5, PCGF6, PDCD4, PDLIM1, PELP1, PEX14, PFDN5, PHF1, PHF10, PHF12, PHF2, PHF20, PHF21A, PHF5A, PHF8, PHIP, PIAS1, PIAS2, PIAS4, PICALM, PIN1, PINX1, PITX1, PKNOX1, PLK1, PLK3, PLRG1, PML, POLR2A, POLR3C, POLR3F, POU2F1, POU2F3, PPARD, PPARG, PPHLN1, PPID, PPIE, PQBP1, PRDM1, PRDM10, PRDM15, PRDM2, PRDM4, PRDX5, PREB, PRMT1, PRMT5, PRNP, PRPF6, PSIP1, PSPC1, PUF60, PURA, PURB, PYCARD, RAD21, RAF1, RAI1, RALY, RAN, RARG, RB1, RBBP4, RBBP5, RBBP7, RBM14, RBM15, RBM15B, RBM39, RBMX, RBPJ, RBX1, RCOR1, RCOR2, RCOR3, RECQL5, REL, RELA, REPIN1, REST, REXO4, RFX1, RFX2, RFX3, RFX5, RFXANK, RFXAP, RHOA, RING1, RLF, RLIM, RNF2, RNF20, RPRD1A, RPRD1B, RPTOR, RREB1, RRN3, RUNX1, RUNX2, RUNX3, RUVBL1, RUVBL2, RXRA, RXRB, RYBP, S100A8, S100A9, SAFB, SAFB2, SALL4, SAP130, SAP18, SAP30, SAP30BP, SATB2, SCAI, SCMH1, SDR16C5, SENP1, SETD1A, SETD2, SF1, SFMBT2, SFPQ, SFSWAP, SGF29, SIN3A, SIN3B, SIRT2, SIRT6, SIRT7, SIX2, SIX4, SIX5, SKI, SKIL, SLTM, SMAD1, SMAD2, SMAD4, SMARCA2, SMARCA4, SMARCA5, SMARCAD1, SMARCAL1, SMARCB1, SMARCC1, SMARCC2, SMARCD1, SMARCD2, SMARCE1, SNAI1, SNAPC2, SNAPC4, SND1, SNIP1, SNW1, SNX6, SON, SOX13, SP1, SP100, SP110, SP140L, SP2, SP3, SP4, SPEN, SQSTM1, SRCAP, SREBF1, SRF, SRFBP1, SRSF2, SS18, SSBP3, SSRP1, SSU72, STAT1, STAT3, STAT6, STRAP, SUB1, SUDS3, SUMO1, SUPT16H, SUPT20H, SUPT3H, SUPT5H, SUPT6H, SUPT7L, SUZ12, SYK, TADA1, TADA2A, TADA2B, TADA3, TAF1, TAF10, TAF11, TAF12, TAF13, TAF15, TAF1C, TAF2, TAF3, TAF4, TAF4B, TAF5, TAF5L, TAF6, TAF6L, TAF7, TAF8, TAF9, TAF9B, TASOR, TBL1X, TBL1XR1, TBP, TBX3, TCEA1, TCEA2, TCERG1, TCF12, TCF20, TCF3, TCF7L2, TDP2, TEAD1, TEAD3, TEAD4, TERF2, TERF2IP, TFAM, TFAP2A, TFAP2B, TFAP2C, TFAP4, TFB1M, TFB2M, TFCP2, TFDP1, TFDP2, TFE3, TFEB, TGIF1, THAP1, THAP11, THAP12, THAP4, THOC5, THRAP3, THYN1, TIMELESS, TLE3, TMF1, TNKS, TOP1, TOP1MT, TOX4, TP53BP1, TPR, TRADD, TRERF1, TRIM11, TRIM16, TRIM25, TRIM27, TRIM28, TRIM29, TRIM33, TRIP11, TRIP13, TRIP4, TRIP6, TRPS1, TRRAP, TSG101, TSHZ1, TTF1, TTF2, TWIST2, TXLNG, TXN, UBP1, UBTF, UFL1, USF1, USF2, UTP4, VDR, VEZF1, WAC, WBP2, WDHD1, WDR5, WDR77, WIZ, XRCC6, XRN2, YAF2, YAP1, YBX1, YBX3, YEATS2, YEATS4, YWHAB, YY1, YY1AP1, YY2, ZBED1, ZBED4, ZBED6, ZBTB1, ZBTB11, ZBTB17, ZBTB2, ZBTB20, ZBTB21, ZBTB24, ZBTB33, ZBTB35, ZBTB38, ZBTB4, ZBTB40, ZBTB41, ZBTB43, ZBTB44, ZBTB45, ZBTB48, ZBTB7A, ZBTB7B, ZEB1, ZEB2, ZFAT, ZFHX3, ZFP3, ZFP37, ZFP64, ZFP91, ZFTA, ZFX, ZGPAT, ZHX1, ZHX2, ZHX3, ZIC2, ZKSCAN1, ZKSCAN2, ZKSCAN4, ZKSCAN8, ZMYM2, ZMYND11, ZMYND8, ZNF121, ZNF142, ZNF143, ZNF146, ZNF148, ZNF16, ZNF174, ZNF184, ZNF189, ZNF205, ZNF207, ZNF217, ZNF219, ZNF22, ZNF230, ZNF24, ZNF274, ZNF276, ZNF280C, ZNF280D, ZNF281, ZNF292, ZNF3, ZNF316, ZNF317, ZNF318, ZNF320, ZNF326, ZNF335, ZNF341, ZNF35, ZNF350, ZNF354A, ZNF362, ZNF384, ZNF385A, ZNF414, ZNF444, ZNF45, ZNF451, ZNF460, ZNF462, ZNF471, ZNF48, ZNF483, ZNF512, ZNF512B, ZNF516, ZNF532, ZNF564, ZNF574, ZNF579, ZNF581, ZNF587, ZNF592, ZNF593, ZNF609, ZNF618, ZNF622, ZNF623, ZNF627, ZNF628, ZNF629, ZNF638, ZNF639, ZNF646, ZNF652, ZNF653, ZNF664, ZNF668, ZNF687, ZNF689, ZNF691, ZNF692, ZNF706, ZNF710, ZNF711, ZNF740, ZNF746, ZNF768, ZNF771, ZNF777, ZNF787, ZNF800, ZNF865, ZSCAN20, ZSCAN22, ZSCAN25, ZSCAN26, ZSCAN29, ZSCAN5A, ZXDC, ZZZ3

Column: 41598_2025_7074_MOESM1_ESM.xlsx-S4-Gene
Genes (1373): AAAS, AATF, ACIN1, ACP1, ACSL3, ACTL6A, ACTR8, ADAR, ADNP, AFG2B, AHCTF1, AHDC1, AK6, AKAP8, AKAP8L, ALDOC, ALX4, ALYREF, AMZ2, ANAPC10, ANLN, ANP32A, ANP32B, ANP32E, ANXA11, ANXA5, APEX1, API5, APOBEC3B, APOC3, APTX, AQR, ARGLU1, ARID2, ARID4A, ARIH1, ARL6IP4, ARL6IP6, ARNT, ARPC2, ARPC3, ASF1A, ASH2L, ASXL2, ATAD1, ATAD2, ATAD5, ATF1, ATF2, ATF3, ATF4, ATP6V1C1, AUP1, AURKB, BACC1, BACH1, BAG1, BANF1, BANP, BAP1, BAZ1B, BBX, BCCIP, BCL2L2, BCL7B, BCL7C, BCLAF1, BCOR, BCORL1, BEND3, BHLHE40, BICRAL, BKGD, BLM, BMAL1, BMI1, BOD1L1, BOP1, BPNT1, BPTF, BRD3, BRD8, BRD9, BRMS1L, BUB3, BUD13, BUD23, BUD31, C12orf43, C14orf93, C15orf61, C18orf21, C19orf47, C19orf53, C1D, C1orf174, C1orf35, C8orf33, CAPG, CBLL1, CBR1, CBX2, CBX3, CBX4, CBX5, CBX6, CBX8, CCAR1, CCAR2, CCDC12, CCDC127, CCDC59, CCDC77, CCNC, CCNH, CCNK, CD2BP2, CD70, CDC27, CDC40, CDC5L, CDC73, CDCA2, CDCA5, CDCA7L, CDCA8, CDIPT, CDK2, CDK2AP1, CDK7, CDK8, CDK9, CDKN2AIP, CDYL, CEBPB, CEBPD, CEBPZOS, CELF1, CENATAC, CENPF, CENPI, CENPQ, CENPV, CENPW, CFAP20, CGGBP1, CHAF1A, CHAF1B, CHAMP1, CHD3, CHD4, CHLSN, CHRAC1, CHTOP, CIRBP, CIZ1, CLK1, CLK3, CLOCK, CMPK1, CMSS1, CNBP, COIL, COPS3, COPS4, COPS5, COPS6, COPS7A, COPS8, CPA4, CPS1, CPSF1, CPSF2, CPSF4, CPSF6, CPSF7, CREB1, CREB5, CREM, CRIP2, CSE1L, CSNK1D, CSNK2A1, CSTF1, CSTF2, CSTF3, CTBP1, CTBP2, CTCF, CTDSPL2, CTNNBL1, CTR9, CUL1, CUL4A, CUL4B, CWC15, CWC25, CWF19L2, CXXC1, CXXC5, CYSRT1, DAXX, DAZAP1, DCAF13, DCAF7, DCAKD, DCUN1D1, DCUN1D5, DDA1, DDB1, DDX1, DDX10, DDX17, DDX19A, DDX20, DDX23, DDX27, DDX31, DDX39A, DDX39B, DDX41, DDX42, DDX47, DDX5, DDX50, DDX51, DDX52, DDX55, DDX56, DEF6, DEK, DHX15, DHX33, DHX35, DHX36, DHX37, DHX40, DHX8, DHX9, DIDO1, DIMT1, DIS3, DKC1, DLST, DLX1, DMAP1, DNAJB1, DNAJB4, DNAJB6, DNAJC17, DNAJC25, DNAJC8, DNAJC9, DNMT1, DNPH1, DNTTIP2, DPF2, DPY30, DR1, DRG1, DUSP11, DUSP23, DUSP3, DUT, E2F3, E2F6, EBNA1BP2, EED, EEF1D, EFTUD2, EGR1, EHMT1, EHMT2, EIF3L, EIF4A3, EIF6, ELAVL1, ELF1, ELF2, ELF4, ELK1, ELK3, ELK4, ELOA, EMD, EME1, EMG1, EMSY, ENSA, EP400, EPC1, EPOP, ERCC3, ERGIC1, ERH, ETS1, ETS2, ETV3, ETV6, EWSR1, EXOSC1, EXOSC10, EXOSC2, EXOSC3, EXOSC5, EXOSC7, EXOSC9, EYA1, EZH2, FAAP24, FAF1, FAM32A, FAM50A, FANCD2, FANCF, FANCL, FARSB, FBL, FBXL18, FBXL6, FBXO11, FBXO28, FCF1, FEN1, FGF2, FIP1L1, FIZ1, FKBP5, FLYWCH1, FLYWCH2, FOS, FOSL1, FOSL2, FOXA1, FOXC1, FOXC2, FOXF2, FOXK1, FOXK2, FOXL2, FOXP1, FOXP4, FTSJ3, FUBP1, FUBP3, FUS, FYRD1, FYTTD1, GABPA, GABPB1, GABPB2, GAPDHS, GAR1, GATA2, GATAD1, GATAD2A, GATAD2B, GDPD3, GEMIN2, GET3, GLE1, GLI3, GLYR1, GMEB2, GNL2, GNL3, GNL3L, GPATCH11, GPKOW, GPS1, GRB2, GRWD1, GSK3A, GSK3B, GSS, GTF2A1, GTF2A2, GTF2B, GTF2F1, GTF2F2, GTF2H1, GTF2H2, GTF2H3, GTF2H4, GTF2I, GTF2IRD1, GTF3C1, GTF3C2, GTF3C3, GTF3C4, GTF3C5, GTPBP4, H1-0, H1-1, H1-10, H1-2, H1-4, H1-5, HASPIN, HAT1, HCFC1, HCFC2, HDAC1, HDAC2, HDAC3, HDGF, HDGFL2, HDGFL3, HDIP1, HEATR1, HEATR3, HELLS, HIRA, HLTF, HMCES, HMG20A, HMG20B, HMGA1, HMGA2, HMGB1, HMGB2, HMGB3, HMGN1, HMGN2, HMGN3, HMGN4, HMGN5, HMGXB4, HNRNPA0, HNRNPA1, HNRNPA1L2, HNRNPA2B1, HNRNPA3, HNRNPAB, HNRNPC, HNRNPD, HNRNPDL, HNRNPF, HNRNPH1, HNRNPH2, HNRNPH3, HNRNPK, HNRNPL, HNRNPLL, HNRNPM, HNRNPR, HNRNPU, HNRNPUL1, HNRNPUL2, HOXA11, HOXC10, HOXC9, HP1BP3, HSPA8, IFI16, IK, ILF2, IMP3, IMP4, IMPA2, ING1, INO80, INO80B, INO80C, INO80E, INTS1, INTS13, INTS15, INTS4, INTS5, INTS6, INTS7, INTS9, IPO5, IPO8, IRF1, IRF2, ISG20L2, ISY1, IWS1, JDP2, JMJD6, JRKL, JUN, JUNB, JUND, KANSL1, KAT5, KAT6B, KAT7, KAT8, KCTD1, KCTD15, KDM1A, KDM1B, KDM2A, KDM2B, KDM5A, KHDRBS1, KHSRP, KIF22, KIF23, KLF12, KLF16, KLF3, KLF4, KLF5, KMT2A, KMT2B, KMT5A, KNL1, KNOP1, KPNA1, KPNA2, KPNA4, KPNB1, KRI1, KRR1, KRT77, L3MBTL2, LAS1L, LBR, LDB1, LEMD2, LEMD3, LENG8, LEO1, LIG3, LIN37, LIN9, LLPH, LMNA, LMNB1, LMNB2, LRIF1, LRRC47, LRWD1, LSM10, LSM11, LSM2, LSM3, LSM7, LSM8, LUC7L, LUC7L2, LUC7L3, LYAR, LYRM4, MACROH2A1, MAD2L1, MAD2L2, MAFF, MAFK, MAGOH, MAK16, MAT2A, MATR3, MAU2, MAX, MAZ, MBD1, MBD2, MBD3, MBD4, MBNL1, MBNL2, MBTD1, MCM10, MCM2, MCM3, MCM4, MCM5, MCM6, MCM7, MCRS1, MDC1, MEAF6, MECP2, MED1, MED10, MED11, MED12, MED14, MED15, MED16, MED17, MED18, MED19, MED21, MED22, MED23, MED25, MED27, MED29, MED30, MED31, MED4, MED6, MED7, MED8, MEF2A, MEF2D, MEN1, MFAP1, MGA, MGMT, MGST3, MIDEAS, MIER1, MKI67, MLF2, MLH1, MLX, MNT, MORF4L1, MORF4L2, MPG, MPHOSPH10, MPHOSPH8, MRE11, MRGBP, MRTO4, MSH2, MSH3, MSH6, MSL1, MSL3, MTA1, MTA2, MTA3, MTF2, MTREX, MUS81, MXI1, MYADM, MYBBP1A, MYC, MYO1C, MYPN, NAA50, NABP1, NABP2, NACC1, NAIF1, NAMPT, NAP1L4, NAT10, NAXE, NBN, NCBP2, NCBP3, NEK7, NELFB, NFAT5, NFE2L1, NFE2L2, NFIA, NFIB, NFIC, NFIL3, NFIX, NFKB1, NFKBIL1, NFRKB, NFYA, NFYB, NFYC, NIFK, NIP7, NKAP, NKRF, NKX2-5, NLE1, NMNAT1, NOC3L, NOC4L, NOL10, NOL11, NOL6, NOL8, NOL9, NOLC1, NOM1, NONO, NOP10, NOP14, NOP16, NOP2, NOP53, NOP56, NOP58, NOP9, NOSIP, NPM1, NR2C1, NR2C2, NR2F2, NR2F6, NR4A1, NR4A2, NRF1, NRM, NSA2, NSL1, NSUN2, NSUN5, NUCKS1, NUCLEOLIN, NUDT21, NUF2, NUFIP1, NUFIP2, NUMA1, NUP107, NUP133, NUP153, NUP155, NUP188, NUP35, NUP37, NUP42, NUP43, NUP50, NUP54, NUP62, NUP85, NUP88, NUSAP1, NXF1, NXT1, OARD1, OGFOD3, OGG1, OGT, ORC1, ORC2, ORC3, ORC4, ORC5, ORC6, PABPN1, PAF1, PAK1IP1, PARN, PARP1, PARP2, PATZ1, PAXBP1, PAXX, PBRM1, PBX1, PBX2, PCBP1, PCGF1, PCGF5, PCID2, PCNA, PCNP, PCYT1A, PDCD11, PDS5A, PDS5B, PDXK, PELO, PELP1, PEX3, PGAM1, PGLS, PGP, PHAX, PHC2, PHC3, PHF10, PHF2, PHF20, PHF20L1, PHF21A, PHF3, PHF5A, PHF6, PHF8, PHIP, PIAS4, PIMREG, PIN1, PIN4, PINX1, PITX1, PKP1, PLRG1, PML, PMM2, PNKP, PNN, PNO1, POGZ, POLDIP3, POLE3, POLE4, POLL, POLR1A, POLR1B, POLR1C, POLR1E, POLR1F, POLR1G, POLR1H, POLR2B, POLR2C, POLR2E, POLR2F, POLR2G, POLR2H, POLR2I, POLR2K, POLR2L, POLR3D, POLR3E, POLR3F, POLR3K, POM121, POP1, POP4, POP5, POP7, POU2F1, PPARG, PPHLN1, PPIE, PPIG, PPIL1, PPIL3, PPM1D, PPP1CB, PPP1R10, PPP1R7, PPP1R8, PPWD1, PQBP1, PRCC, PRDM1, PRDM10, PRKAA1, PRKDC, PRMT1, PRP4K, PRPF19, PRPF3, PRPF31, PRPF38A, PRPF4, PRPF40A, PRPF6, PRPF8, PRR14, PSIP1, PSMA1, PSMA6, PSMB1, PSMB2, PSMB4, PSMB7, PSMC3IP, PSMD13, PSMD14, PSMD3, PSMD4, PSMD7, PSME3, PSMG2, PSPC1, PTBP1, PTBP2, PTBP3, PTMA, PTMS, PUF60, PUM3, PURB, PWP1, PWP2, PWWP2A, QKI, RAB5A, RAB8A, RACGAP1, RACK1, RAD18, RAD21, RAD23A, RAD23B, RAD50, RAD51AP1, RAE1, RAI1, RALY, RAN, RANBP2, RANGAP1, RARG, RAVER1, RBBP4, RBBP5, RBBP6, RBBP7, RBFOX2, RBIS, RBM10, RBM14, RBM15, RBM15B, RBM17, RBM19, RBM22, RBM25, RBM26, RBM27, RBM28, RBM3, RBM34, RBM39, RBM4, RBM42, RBM45, RBM4B, RBM7, RBM8A, RBMS2, RBMX, RBMX2, RBMXL1, RBPJ, RBX1, RCC1, RCL1, RCOR1, RCOR3, RDH14, RECQL, REPIN1, REST, REXO4, RFC1, RFC2, RFC3, RFC4, RFC5, RFX1, RFX5, RFXANK, RFXAP, RIF1, RING1, RIOX1, RIOX2, RITA1, RMI1, RMI2, RMP64, RNF2, RNGTT, RNMT, RNPS1, RPA1, RPA2, RPF1, RPF2, RPIA, RPL18A, RPL22, RPL22L1, RPL27, RPL7A, RPP25, RPP25L, RPP30, RPP38, RPP40, RPRD1B, RPRD2, RPS19, RPUSD3, RREB1, RRN3, RRP12, RRP36, RRP7A, RRP9, RRS1, RSBN1, RSBN1L, RSL24D1, RTCB, RTRAF, RUNX1, RUNX2, RUNX3, RXRA, RXRB, RYBP, S100A4, S100P, SAFB, SAFB2, SAP130, SAP18, SAP30, SAP30BP, SAP30L, SARNP, SART1, SCAF1, SCAF11, SCAF4, SDAD1, SEC11A, SEC13, SELENBP1, SELENOH, SENP1, SENP3, SEPHS1, SERF2, SERPINB8, SET, SETD1A, SF1, SF3A1, SF3A2, SF3A3, SF3B1, SF3B2, SF3B3, SF3B4, SF3B5, SF3B6, SFPQ, SGF29, SGO1, SH3BGRL3, SIN3A, SINHCAF, SIRT6, SIRT7, SIX2, SKI, SKP1, SLC1A3, SLC25A12, SLC3A2, SLFN5, SLTM, SLU7, SLX9, SMARCA1, SMARCA4, SMARCA5, SMARCB1, SMARCC1, SMARCC2, SMARCD1, SMARCD2, SMARCD3, SMARCE1, SMC1A, SMC3, SMCHD1, SMNDC1, SMPD4, SMS, SNAI1, SNIP1, SNRNP200, SNRNP27, SNRNP40, SNRNP48, SNRNP70, SNRPA, SNRPA1, SNRPB, SNRPB2, SNRPC, SNRPD3, SNW1, SON, SP1, SP100, SP110, SP2, SP3, SPAST, SPEN, SPIN1, SPTY2D1, SRCAP, SRFBP1, SRM, SRP14, SRRM1, SRRM2, SRRT, SRSF1, SRSF10, SRSF11, SRSF2, SRSF3, SRSF5, SRSF6, SRSF7, SRSF9, SSB, SSBP3, STAG2, STAMBP, STEAP4, STEEP1, STK26, STK35, STXBP3, SUB1, SUGP1, SUGP2, SUMO2, SUMO3, SUN1, SUN2, SUPT16H, SUPT20H, SUPT3H, SUPT7L, SURF6, SUZ12, SYF2, SYMPK, SYNCRIP, TADA1, TADA2B, TADA3, TAF1, TAF10, TAF11, TAF13, TAF15, TAF3, TAF4, TAF4B, TAF5, TAF5L, TAF6, TAF6L, TAF7, TAF8, TAF9, TAF9B, TARDBP, TAX1BP3, TBL1X, TBL1XR1, TBL3, TBP, TBX3, TCEA1, TCERG1, TCF12, TCF7L2, TCOF1, TDP1, TEAD1, TEAD4, TENM3, TERF2, TERF2IP, TEX10, TFAP2A, TFAP2C, TFCP2, TFDP1, TFIP11, TFPT, TGIF1, TGIF2, THAP11, THAP3, THOC1, THOC2, THOC3, THOC5, THOC6, THRAP3, THY1, THYN1, TIA1, TIAL1, TIGD2, TKT, TLX3, TMA16, TMA7, TMEM201, TMEM209, TMPO, TNPO1, TOE1, TOP1, TOP2A, TOP2B, TOR1AIP1, TOX4, TP53BP1, TPI1, TPR, TPX2, TRA2A, TRA2B, TRAF4, TRIM27, TRIM28, TRIP12, TRIP13, TRIR, TRMT1L, TRPS1, TRRAP, TSLIG2, TSLIG3B, TSPYL1, TSR1, TTF1, TWIST2, TXNL4A, U2AF1, U2AF2, U2SURP, UBA1, UBE2A, UBE2E1, UBE2E2, UBE2I, UBE2M, UBE2N, UBE2V1, UBFD1, UBN1, UBN2, UBP1, UBR5, UBTF, UCK2, UGDH, UHRF1, UNG, UPF3A, URB1, URB2, USF1, USF2, USP22, USP3, USP36, USP39, USP42, USP48, USP7, UTP11, UTP14A, UTP18, UTP20, UTP23, UTP3, UTP4, UTP6, VDR, VEZF1, VIRMA, VPS72, VRK1, VRK3, WAPL, WBP11, WDR13, WDR18, WDR25, WDR3, WDR33, WDR36, WDR46, WDR5, WDR55, WDR5B, WDR74, WDR76, WDR82, WIZ, WRN, WTAP, XAB2, XPC, XPO1, XRCC1, XRCC4, XRCC5, XRCC6, XRN2, YAF2, YBEY, YEATS2, YEATS4, YTHDC1, YY1, ZBED6, ZBTB11, ZBTB21, ZBTB24, ZBTB35, ZBTB43, ZBTB48, ZBTB7A, ZBTB7B, ZBTB9, ZC3H11A, ZC3H13, ZC3H14, ZC3H18, ZC3H8, ZC3HC1, ZCCHC9, ZFC3H1, ZFP41, ZFP64, ZFP91, ZFR, ZFX, ZGPAT, ZHX2, ZKSCAN1, ZKSCAN8, ZMYM3, ZMYND11, ZMYND8, ZNF143, ZNF146, ZNF148, ZNF174, ZNF207, ZNF24, ZNF281, ZNF317, ZNF320, ZNF326, ZNF346, ZNF362, ZNF384, ZNF512, ZNF512B, ZNF524, ZNF579, ZNF592, ZNF593, ZNF623, ZNF638, ZNF639, ZNF664, ZNF668, ZNF687, ZNF740, ZNF768, ZNF771, ZNF787, ZNF800, ZRANB2, ZSCAN25, ZSCAN26, ZSCAN5A

Column: 41598_2025_7074_MOESM1_ESM.xlsx-S5-Input-The_O-GlcNAc_Database
Genes (1557): AAAS, AARS1, AATF, ABCB10, ABCF2, ABHD12, ABI2, ABLIM1, ABLIM2, ABRAXAS2, ACAA2, ACAD9, ACADM, ACADVL, ACAT1, ACAT2, ACIN1, ACLY, ACOT1, ACOT7, ACOX1, ACSF3, ACSL4, ACTA1, ACTA2, ACTB, ACTG1, ACTL6A, ACTN1, ACTN4, ACTR1A, ACTR1B, ACTR2, ADAM10, ADAM9, ADAR, ADD2, ADGRE5, ADNP, ADRM1, ADSS2, AGFG1, AGFG2, AGPS, AHCTF1, AHCY, AHNAK, AIFM1, AIFM2, AIMP1, AK2, AK3, AKAP8, AKR1B1, ALB, ALDH2, ALDH7A1, ALDOA, ALKBH2, ALPL, ALX4, ANAPC1, ANKRD17, ANLN, ANXA2, ANXA5, ANXA6, AP1M1, AP2A1, AP2B1, APEX1, APMAP, APOD, APP, APTX, AQR, ARCN1, ARF3, ARF4, ARFGAP1, ARFGAP2, ARFGAP3, ARGLU1, ARHGAP11A, ARHGEF2, ARID2, ARID5B, ARL6IP4, ARNT, ARPC5, ARPC5L, ASAH1, ASPH, ASXL2, ATAD5, ATF1, ATF2, ATF6, ATF7, ATG12, ATIC, ATP13A1, ATP1A1, ATP1B1, ATP1B3, ATP5F1A, ATP5F1B, ATP5ME, ATP6AP1, ATP6V0A2, ATP6V0C, ATP6V1A, ATP6V1E1, ATPAF2, ATXN2L, ATXN7, AURKAIP1, B2M, BACC1, BAG2, BASP1, BBX, BCAP29, BCAS2, BCCIP, BCL7B, BCLAF1, BCOR, BIN1, BKGD, BMAL1, BMI1, BMP2K, BMS1, BOD1L1, BPNT1, BPTF, BRAP, BRD2, BRD3, BRD8, BRF2, BRIX1, BSG, BST2, BUB3, BUD23, BZW2, C15orf40, C1QBP, C8orf33, CABIN1, CACUL1, CACYBP, CAD, CALD1, CALR, CALU, CAND1, CANX, CAP1, CAPNS1, CAPRIN1, CAPZA1, CAPZB, CARNMT1, CARS1, CAT, CAVIN1, CBFB, CBLL1, CBX2, CCAR1, CCDC50, CCM2, CCNE2, CCNK, CCNT1, CCT4, CCT6A, CCT8, CD109, CD2AP, CD2BP2, CD36, CD46, CD47, CD58, CD9, CDC23, CDC27, CDC37, CDC42BPA, CDC42EP4, CDC5L, CDC73, CDK2AP1, CDK5, CDK8, CDKN2AIP, CDV3, CELF1, CENPC, CENPF, CENPU, CENPV, CEP41, CEP44, CERS2, CFL1, CHAMP1, CHCHD3, CHD3, CHD4, CHEK1, CHERP, CHMP5, CHST14, CHTF8, CHTOP, CKAP2, CKAP4, CKAP5, CKMT1B, CLASP1, CLIC1, CLINT1, CLK1, CLNS1A, CLOCK, CLPTM1L, CLPX, CLTC, CLU, CMPK1, CMSS1, CMTR1, CNN2, CNOT1, CNOT11, CNOT12, CNOT6L, CNPY3, COL27A1, COPA, COPB2, COPS2, COPS8, COQ10B, COQ6, CORO1B, COX11, CPNE1, CPNE3, CPS1, CPSF2, CPSF7, CPT1A, CPVL, CREB1, CRELD2, CREM, CRIP2, CRKL, CRLF3, CRTAP, CRYBG1, CSDE1, CSNK2A1, CSNK2A2, CSPG4, CSRP1, CSTB, CSTF2, CSTF2T, CTDSP1, CTH, CTNNA1, CTNNBL1, CTSB, CTSD, CTSL, CTTN, CUL4A, CUL4B, CWC25, CXADR, CXXC5, CYB5R1, CYB5R3, DAG1, DAXX, DBI, DBN1, DBNL, DCTN1, DDAH2, DDB1, DDX10, DDX17, DDX21, DDX27, DDX28, DDX3X, DDX42, DDX46, DDX5, DDX52, DDX55, DDX6, DECR2, DEK, DEPDC7, DHX15, DHX37, DHX8, DHX9, DIDO1, DIMT1, DIPK2A, DLD, DLGAP5, DLST, DMAP1, DNAJC11, DNM1L, DNTTIP1, DNTTIP2, DOCK5, DPH2, DPP7, DPYSL2, DSG1, DSG2, DSP, DST, DTNBP1, DUSP14, DYNC1H1, DYNC1I2, DYNC1LI1, DYNC1LI2, EBP, ECE1, ECH1, ECHDC1, ECHS1, EEF1A1, EEF1A2, EEF1E1, EEF2, EFTUD2, EIF2B1, EIF2S1, EIF2S3, EIF3A, EIF3B, EIF3D, EIF3G, EIF3H, EIF3M, EIF4A1, EIF4A3, EIF4B, EIF4E, EIF4G1, EIF4G2, EIF4H, EIF5, EIF5A, EIF6, ELF1, ELF2, ELK1, ELK3, ELMOD2, ELOA, EMC2, EMC8, EMD, EMSY, ENAH, ENO1, ENSA, EP300, EP400, EPC1, EPC2, EPDR1, EPN2, EPPK1, EPRS1, ERLIN1, ERLIN2, ERO1A, ERP44, ESYT1, ESYT2, ETF1, ETFB, EWSR1, EXOSC10, EYA3, EZH2, EZR, F5, FAF2, FAM234A, FASN, FBL, FBXL6, FDPS, FH, FHL1, FIP1L1, FKBP4, FLNA, FLNB, FLNC, FLYWCH2, FOS, FOSL2, FOXC1, FOXK1, FOXK2, FOXL2, FOXP1, FSAF1, FTH1, FTSJ1, FUBP1, FUBP3, FUCA1, FUS, FXR1, FXR2, FYRD1, G3BP1, G3BP2, G6PD, GAA, GABPA, GABPB1, GABPB2, GALK1, GALNT2, GANAB, GAPDH, GAPVD1, GATA2, GATAD2A, GATAD2B, GBA1, GDF15, GEMIN5, GFM1, GGH, GHITM, GLG1, GLMN, GLRX, GLT8D1, GMEB2, GMPS, GNAI2, GNAI3, GNB1, GNB4, GNL2, GNL3, GNS, GOLM1, GOLM2, GORASP2, GPC1, GPD2, GPKOW, GPS1, GPS2, GPX8, GRB10, GRHPR, GRN, GSK3A, GSK3B, GSN, GSPT1, GSTO1, GTF2A1, GTF2E2, GTF2F2, GTF2I, GTF3C1, GTPBP4, H1-10, H4C9, HABP2, HACL1, HACL2, HADHA, HAUS2, HAX1, HBA1, HBB, HBS1L, HCFC1, HCFC2, HDAC1, HDAC2, HDGF, HDGFL2, HDGFL3, HDHD5, HDLBP, HEATR3, HIBADH, HIRA, HLA-A, HLA-C, HMGB1, HMGN5, HMOX2, HNRNPA0, HNRNPA1, HNRNPA1L2, HNRNPA2B1, HNRNPA3, HNRNPAB, HNRNPC, HNRNPF, HNRNPH1, HNRNPH2, HNRNPH3, HNRNPK, HNRNPR, HNRNPU, HNRNPUL1, HNRNPUL2, HOXA11, HOXA5, HOXC10, HOXC9, HP1BP3, HPDL, HPF1, HRAS, HSD17B10, HSD17B11, HSD17B12, HSD17B4, HSP90AB1, HSP90B1, HSPA13, HSPA2, HSPA4, HSPA4L, HSPA5, HSPA8, HSPA9, HSPB1, HSPBP1, HSPD1, HSPE1, HSPH1, HYOU1, ICE1, IDH3A, IDH3G, IFRD2, IGF2R, IKBIP, ILF3, IMPDH2, INCENP, ING3, INTS1, INTS12, INTS4, INTS6, IPO7, IQGAP1, IRF2BP2, ITGA3, ITGA5, ITGA6, ITGAV, ITGB1, ITPR3, ITSN2, IWS1, JMJD1C, JPT2, JUN, JUNB, JUND, JUP, KANSL1, KANSL3, KARS1, KAT5, KATNA1, KCNAB2, KCTD18, KDM1A, KDM6A, KDSR, KEAP1, KHDRBS1, KHDRBS2, KHSRP, KIAA0930, KIAA2013, KIF18A, KIF22, KIF23, KLF10, KLF4, KLF5, KLHL7, KMT2A, KMT2B, KMT5A, KNL1, KPNA2, KRI1, KRT1, KRT10, KRT13, KRT17, KRT18, KRT2, KRT7, KRT8, KTN1, L1CAM, L3MBTL2, LACTB, LAMP1, LAMP2, LANCL1, LARP4, LARP4B, LARP7, LAS1L, LASP1, LBR, LCN15, LDB1, LDHA, LDHB, LDLR, LEMD3, LENG8, LGALS3BP, LGMN, LIG3, LIMA1, LIMCH1, LIN54, LMAN1, LMAN2, LMAN2L, LMNA, LMNB1, LMNB2, LMO7, LNPK, LPCAT1, LRIF1, LRPAP1, LRPPRC, LRRC47, LRRFIP2, LSM10, LSM14A, LSM2, LSM8, LTA4H, LTF, LUC7L3, LUZP1, LY6K, MACF1, MACROH2A1, MAFG, MAFK, MAGED2, MAP2K2, MAP2K4, MAP2K6, MAP4, MAP7, MAP7D1, MAPRE1, MAPRE2, MARCHF5, MARS1, MARS2, MAT2A, MAT2B, MATR3, MAU2, MBD3, MBIP, MBNL1, MBTPS1, MCAM, MCM10, MCM2, MCM3, MCM3AP, MCM4, MCM7, MCRS1, MCTS1, MDC1, MDH2, MDN1, ME2, MECP2, MED1, MED13, MED14, MED15, MED16, MED22, MED9, MEF2A, MEF2D, METAP2, METTL13, METTL15, MFF, MFGE8, MGA, MGAT2, MGMT, MICALL2, MIDEAS, MIER1, MIF, MINPP1, MISP, MITF, MKI67, MLEC, MLH1, MLKL, MMAB, MND1, MOB4, MORC2, MORC3, MORF4L2, MPG, MPO, MPP1, MPRIP, MRE11, MRM3, MRPL19, MRPL2, MRPL33, MRPL41, MRPL46, MRPL47, MRPL50, MRPS11, MRPS22, MRPS23, MRPS27, MRPS33, MRPS34, MRPS5, MRPS9, MRRF, MSH6, MSI2, MSL1, MT-ND3, MTA1, MTDH, MTERF3, MTFR1, MTHFD1L, MUC1, MVK, MXI1, MYBBP1A, MYBL2, MYD88, MYH10, MYH9, MYL6B, MYO1G, MYO6, MYPN, NAA15, NAB2, NABP1, NAPA, NARS2, NAT10, NAV2, NBN, NCAPD2, NCBP1, NCEH1, NCLN, NCOA5, NCOR1, NCR3LG1, NDC1, NDRG1, NDRG3, NDUFAF2, NDUFAF7, NDUFB11, NDUFB8, NDUFS1, NDUFS3, NEDD4L, NEK7, NELFA, NELFB, NELFE, NFE2L1, NFIA, NFIB, NFIC, NFIX, NFKB1, NFRKB, NFYA, NFYC, NIBAN2, NKAP, NME1, NME2, NMI, NOC2L, NOL8, NOLC1, NOM1, NONO, NOP14, NOP2, NOP56, NOP58, NPEPPS, NPLOC4, NPM1, NPTN, NR1H3, NR2C1, NR2C2, NR3C1, NR4A3, NRF1, NSMCE4A, NUBP2, NUCLEOLIN, NUDCD2, NUDT16L1, NUFIP2, NUMA1, NUP107, NUP133, NUP153, NUP155, NUP160, NUP188, NUP205, NUP210, NUP214, NUP35, NUP42, NUP50, NUP54, NUP58, NUP62, NUP93, NUP98, NUSAP1, NXF1, OCIAD1, OGDH, OGT, ORC2, ORC5, OSGEP, OXSM, OXSR1, P3H1, P3H4, P4HA2, PA2G4, PABPC1, PABPC4, PABPN1, PACSIN2, PAF1, PAK2, PALLD, PALM2AKAP2, PARK7, PAWR, PAXBP1, PAXX, PBRM1, PBX2, PBXIP1, PCBP1, PCGF2, PCK2, PCMT1, PCNA, PCNP, PDCD11, PDCD6IP, PDHA1, PDHB, PDIA3, PDIA4, PDLIM1, PDLIM5, PDLIM7, PDS5A, PDS5B, PEBP1, PECR, PELO, PELP1, PGD, PGK1, PGLS, PGM1, PGP, PHB1, PHB2, PHC3, PHF1, PHF21A, PHF3, PHF6, PHF8, PHGDH, PHIP, PHLDB2, PICALM, PIGS, PINX1, PITX1, PKM, PKP2, PLAUR, PLBD2, PLEC, PLIN2, PLIN3, PLK1, PLOD1, PLOD2, PLOD3, PLRG1, PLS1, PLS3, PMPCA, PMPCB, PNN, PNO1, PNPLA8, POGLUT1, POGLUT2, POGZ, POLD2, POLDIP3, POLE2, POLR1B, POLR2B, POM121, PON2, POP1, POP5, POU2F1, PPA2, PPIA, PPIB, PPIE, PPIG, PPP1R10, PPP1R12A, PPP1R18, PPP1R8, PPP2R1A, PPP2R5D, PPP3CA, PPP6C, PPT1, PQBP1, PRCC, PRDM10, PRDM2, PRDX1, PRDX2, PRKACB, PRKAR1A, PRKDC, PRPF19, PRPF3, PRPF4, PRPF40A, PRPF6, PRPF8, PRPS1, PRPS2, PRRC1, PRRC2A, PRRC2C, PRSS3, PSAP, PSIP1, PSMA1, PSMA4, PSMA5, PSMA7, PSMB1, PSMB4, PSMC4, PSMD1, PSMD14, PSMD2, PSMD3, PSMD8, PSMG1, PSPC1, PTBP1, PTCD3, PTGFRN, PTPA, PTPN2, PTTG1IP, PUM1, PUM3, PWP2, PYCR1, PYCR2, QKI, RAB11B, RAB11FIP5, RAB2A, RAB33B, RAB5C, RAB5IF, RAB6A, RAB7A, RAB8B, RAC2, RACGAP1, RACK1, RAD18, RAD23A, RAD23B, RAD50, RANBP1, RANBP2, RANGAP1, RAP1GDS1, RARS2, RBBP4, RBBP6, RBM10, RBM14, RBM15, RBM15B, RBM22, RBM25, RBM26, RBM27, RBM38, RBM4, RBM41, RBM47, RBM6, RBM7, RBMX, RBPJ, RCC1, RCC2, RCN1, RCOR1, RDX, RECQL, RECQL5, REEP4, RFC1, RFC4, RFX1, RFX5, RIF1, RIOK2, RIOX2, RMDN1, RMND1, RNF2, RNF20, RNPEP, RNPS1, RO60, RPA1, RPF1, RPIA, RPL18, RPL18A, RPL19, RPL23A, RPL29, RPL32, RPL4, RPL8, RPL9, RPLP0, RPLP2, RPN1, RPN2, RPP25, RPP25L, RPRD1A, RPRD2, RPS12, RPS16, RPS2, RPS27A, RPS4X, RPS6, RPS6KA1, RRAD, RRBP1, RREB1, RRP12, RRP1B, RRP8, RRS1, RSBN1L, RSL1D1, RSRC1, RTCB, RTF2, RTN3, RTN4, RTN4IP1, RUNX1, RUNX2, RUNX3, RUVBL2, SAFB2, SAMD1, SAMM50, SAP130, SAP18, SAP30BP, SARNP, SARS1, SARS2, SART1, SBSN, SCAF11, SCAF4, SCARB2, SCFD1, SCML2, SCPEP1, SCYL2, SDE2, SDF2L1, SDHA, SDHB, SEC13, SEC22B, SEC23A, SEC24B, SEC24C, SEC31A, SEC61B, SEC62, SEC63, SEPTIN11, SEPTIN7, SEPTIN9, SERBP1, SERPINA1, SERPINB3, SERPINB5, SERPINE2, SERPINH1, SESN2, SET, SETD1A, SETD7, SETMAR, SF1, SF3A1, SF3A2, SF3B1, SF3B3, SFN, SFPQ, SFXN1, SGF29, SGSH, SH2D4A, SH3D19, SH3GL1, SH3KBP1, SIL1, SIN3A, SIRT5, SIRT7, SKI, SKP2, SLAIN2, SLC16A3, SLC1A5, SLC25A11, SLC25A12, SLC25A13, SLC25A6, SLC27A2, SLC29A1, SLC2A1, SLC35E1, SLC39A7, SLC44A1, SLC44A2, SLC4A1AP, SLC7A11, SLFN5, SLTM, SLU7, SLX9, SMAD4, SMAD5, SMAP2, SMARCA4, SMARCB1, SMARCC1, SMARCD1, SMARCD2, SMC1A, SMC3, SMCHD1, SMDT1, SMNDC1, SNAI1, SNAP29, SNAPC1, SNCA, SNCG, SND1, SNRNP200, SNRNP70, SNRPA, SNRPA1, SNRPB, SNRPB2, SNRPD2, SNTB2, SNUPN, SNW1, SNX5, SOAT1, SOD2, SON, SORBS2, SORBS3, SP1, SP100, SP2, SP3, SPAG7, SPATA33, SPATS2, SPATS2L, SPCS2, SPEN, SPOP, SPPL2B, SPRYD4, SPTAN1, SPTBN1, SRBD1, SRCAP, SRFBP1, SRP14, SRP54, SRP72, SRPRA, SRPRB, SRRM1, SRRM2, SRRT, SRSF10, SRSF11, SRSF4, SRSF5, SRSF6, SRSF7, SSBP1, SSBP3, SSR1, SSRP1, ST13, ST3GAL4, STAT1, STAT3, STAU2, STIM1, STIP1, STK35, STMN1, STRAP, STT3A, STT3B, STXBP1, SUB1, SUCLG1, SUDS3, SUGP1, SUGP2, SUMF1, SUMF2, SUN1, SUN2, SUPT16H, SUPT20H, SUPT5H, SURF1, SUZ12, SYMPK, SYN3, SYPL1, SZRD1, TACO1, TAF12, TAF4, TAF4B, TAF5, TAF6, TAF7, TAF8, TAF9, TAF9B, TAGLN2, TAP1, TARDBP, TASOR2, TAX1BP3, TBL1X, TBL3, TBP, TCF12, TCOF1, TDP1, TEAD1, TEAD3, TEFM, TERF2IP, TEX10, TFAM, TFAP4, TFE3, TFG, TFRC, THAP11, THBS1, THG1L, THOC2, THOC3, THOC5, THOC6, THRAP3, THUMPD1, THYN1, TIAL1, TIMM21, TIMM23, TIMM44, TJP1, TK1, TKT, TLN1, TMCO1, TMED4, TMEM106B, TMEM109, TMEM165, TMEM209, TMEM231, TMEM245, TMEM263, TMOD3, TMPO, TMX4, TNPO1, TNRC18, TNS1, TOE1, TOMM40, TOP1, TOP2A, TOP2B, TOR1AIP1, TOX4, TP53BP1, TPD52, TPD52L2, TPI1, TPM4, TPR, TPRN, TRIM28, TRIM38, TRIM39, TRIOBP, TRIP12, TRIP13, TRIP6, TRMT10C, TRNT1, TRPS1, TRRAP, TRUB1, TSN, TSPAN3, TSSC4, TTC1, TTC5, TUBA1B, TUBA1C, TUBA4A, TUBB, TUBB2B, TUBB3, TUBB4B, TUSC3, TWF2, TWIST2, TXLNA, TXNDC12, TXNDC5, TXNL4A, TYMP, TYMS, U2SURP, UACA, UBA1, UBA52, UBAP2, UBAP2L, UBN1, UBN2, UBR5, UBTF, UCK2, UGDH, UNC119B, UNC45A, UQCRC2, UQCRFS1, URB1, USF2, USP14, USP39, USP42, USP7, UTP18, VAPA, VAPB, VARS1, VCP, VDAC1, VDAC2, VDAC3, VEZF1, VIM, VIPAS39, VPS37A, VRK3, VTA1, VTI1B, VTN, VWA8, WARS2, WBP11, WDR13, WDR33, WDR36, WDR43, WDR5, WIPF2, WIZ, XPC, XPO1, XRCC1, XRCC6, XXYLT1, YAF2, YARS1, YARS2, YBX1, YBX3, YEATS2, YIF1B, YLPM1, YME1L1, YRDC, YTHDC1, YTHDF2, YTHDF3, YWHAQ, YWHAZ, YY1, ZBTB11, ZBTB21, ZBTB7A, ZC3H11A, ZC3H13, ZC3H14, ZC3HAV1, ZFC3H1, ZFR, ZFX, ZFYVE21, ZHX1, ZHX2, ZHX3, ZMYM3, ZMYND8, ZNF148, ZNF185, ZNF207, ZNF281, ZNF326, ZNF362, ZNF384, ZNF512, ZNF512B, ZNF592, ZNF609, ZNF638, ZNF687, ZNF800, ZNF830, ZNRD2, ZSCAN5A, ZYX, ZZZ3
